Paper: PMC3655821
Gene lists read by software from the paper's tables and supplementary files (Rummagene). Names were converted to human gene symbols, whatever the organism studied; row order is not kept.

Column: 1471-2407-13-236.pdf-0-Gene_name; 1471-2407-13-236.nxml--Gene_name
Caption: including 72 GBM cases (44 males, 28 females; mean age at diagnosis 44 ± **1**)  Basic information of candidate tSNP in this studyIL10IL12AIL13IL4IL4RIL5
Genes (6): IL5 IL10 IL4 IL12A IL13 IL4R
